Gene lists read by software from the paper's tables and supplementary files (Rummagene). Names were converted to human gene symbols, whatever the organism studied; row order is not kept.

Genes (12): ANKRD34C, ARNT2, BASP1, C2orf69, CAPN10, FUT4, MMP24, NOCT, NRXN1, SLC17A6, SMIM15, TCF20
Column: srep28396.nxml--protein-coding_gene
Caption: transcripts overlap with or are transcribed within 5 kb from the nearest protein-coding gene (**Table 1**)  Distance towards closest protein-coding gene for the 30 selected lncRNAs that were covered on the arraySMIM15ANKRD34CBASP1FUT4NRXN1TCF20MMP24CCRN4LARNT2SLC17A6CAPN10C2orf69

Paper: PMC4913242
